Paper: PMC4653657
Source: Rummagene, which extracts columns of genes from supplementary tables. Genes are given as human symbols even where the study used another organism, and not in the table's order.

Column: srep16922.nxml--Gene
Caption: GPR125, GFRA1, PLZF, MAGEA4, THY1, PCNA, SV40, and ACTB, were designed and listed in **Table 1**  The primer sequences of genes used for RT-PCRUCHL1RETGPR125GFRA1PLZFMAGEA4THY1PCNASV40ACTB
Genes (9): ZBTB16, UCHL1, GFRA1, ACTB, PCNA, ADGRA3, THY1, MAGEA4, RET
